Paper: PMC6069857
Gene lists read by software from the paper's tables and supplementary files (Rummagene). Names were converted to human gene symbols, whatever the organism studied; row order is not kept.

Column: 13148_2018_531_MOESM2_ESM.docx-0-Gene
Caption: Transcription Kit (Qiagen, Hilden, Germany) with an extended incubation time of 30 min at 4**2**  Table S1. Primers used for PCR. (DOCX 21 kb)
Genes (7): HDAC4 HDAC5 HDAC6 HDAC7 HDAC9 TBP TCEAL1
